Source: Rummagene, which extracts columns of genes from supplementary tables. Genes are given as human symbols even where the study used another organism, and not in the table's order.

Genes (7): BMP2, CUL3, GAPDH, ANGPT1, SPP1, RUNX2, VEGFA
Column: 41065_2026_721_MOESM4_ESM.docx-0-Gene_Name

Paper: PMC13746403
